Paper: PMC13787208
Source: Rummagene, which extracts columns of genes from supplementary tables. Genes are given as human symbols even where the study used another organism, and not in the table's order.

Column: IJC-160-251-s001.pdf-0-Unnamed_0
Genes (29): BRAF, CBL, CDKN1C, DICER1, EP300, GPR161, HRAS, KRAS, LZTR1, MAP2K1, MAP2K2, MLH1, MSH2, MSH6, NF1, NRAS, PMS2, PTCH1, PTCH2, PTPN11, RAF1, RASA2, RIT1, RRAS, SHOC2, SOS1, SOS2, SUFU, TP53

Column: IJC-160-251-s001.pdf-1-ALK
Genes (23): APC, ATM, ATRX, BCOR, BLM, BRCA1, BRCA2, BUB1B, CDK4, CDKN2A, CEP57, CHEK2, COL7A1, CREBBP, CTNNB1, EPCAM, EXT1, EXT2, FBXW7, FGFR1, FGFR2, FGFR4, FH

Column: IJC-160-251-s001.pdf-2-MEN1
Genes (27): BAP1, BMPR1A, CDC73, CDH1, CEBPA, MTAP, NBN, PALB2, PAX5, PIK3CA, POT1, PTEN, RAD51C, RB1, RECQL4, RET, RPL35A, RPL5, RPS19, RPS7, SDHA, SDHC, SMARCA4, TMEM127, TRIP13, VHL, WRN

Column: IJC-160-251-s001.pdf-3-FGFR3
Genes (15): GATA2, MAX, NF2, PHOX2B, PRKAR1A, RUNX1, SDHAF2, SDHB, SDHD, SMAD4, SMARCB1, STK11, TSC1, TSC2, WT1
